Source: Rummagene, which extracts columns of genes from supplementary tables. Genes are given as human symbols even where the study used another organism, and not in the table's order.

Genes (1875): A4GALT, AAK1, ABCB7, ABCC1, ABCC4, ABCC9, ABHD4, ABL1, ABLIM2, ABR, ACACA, ACACB, ACADL, ACKR3, ACO1, ACOT9, ACP7, ACSBG1, ACSS1, ACSS3, ACTB, ACTL8, ACTN4, ACTR3B, ACTRT2, ADAM17, ADAM33, ADAM7, ADAMTS17, ADAMTS2, ADARB1, ADARB2, ADCK1, ADCY1, ADCY5, ADCY7, ADCY9, ADGRA1, ADGRB1, ADGRB3, ADGRD1, ADGRE1, ADGRE2, ADGRG6, ADGRL3, ADRA1D, ADRA2C, AFAP1, AFAP1L2, AFF1, AFF3, AGR3, AGTPBP1, AGTR2, AHNAK2, AICDA, AJAP1, AKAP10, AKAP8, ALCAM, ALDH1A3, ALG10, ALKBH8, ALLC, ALPL, ALX4, AMACR, AMBP, AMOT, AMZ1, AMZ2, ANAPC1, ANAPC4, ANK1, ANKFY1, ANKH, ANKRD11, ANKRD30A, ANKRD55, ANKRD9, ANO4, ANXA2R, AOC1, AP1S3, AP2S1, AP3M2, AP5Z1, APOA5, APOBEC1, APP, AR, ARAP2, ARC, ARF4, ARHGAP21, ARHGAP23, ARHGAP39, ARHGAP44, ARHGAP45, ARHGAP5, ARHGEF1, ARHGEF10, ARHGEF10L, ARHGEF16, ARHGEF37, ARHGEF6, ARHGEF7, ARID1B, ARL5B, ARPC2, ARRDC2, ARSB, ARSF, ARSG, ARSJ, ASAP2, ASB18, ASB3, ASB9, ASL, ASPSCR1, ATAD3C, ATG16L2, ATG4D, ATP11A, ATP11C, ATP1A3, ATP1B2, ATP23, ATP2A2, ATP2A3, ATP4A, ATP6AP2, ATP6V1C1, ATP6V1C2, ATP6V1H, ATP8B1, ATP9A, ATXN1, ATXN7L3B, AUTS2, AVPR1B, AXIN2, B3GALT2, B3GALT5, B3GLCT, B4GALNT3, B4GALT6, BAHCC1, BAIAP2L1, BANF2, BANP, BARHL1, BARHL2, BCAT1, BCL11B, BCL2L14, BCL7B, BCOR, BDH1, BEAN1, BEND4, BEND5, BEST2, BICD2, BIN1, BLM, BMERB1, BMP4, BMP5, BMP7, BMPR2, BMS1, BNIP1, BNIP3, BOD1L2, BOLA3, BPIFB1, BRD4, BRINP3, BRIP1, BRSK1, BRSK2, BTBD16, BTG4, BUD13, C10orf53, C10orf90, C16orf78, C16orf89, C19orf33, C1GALT1C1, C1orf198, C1orf21, C20orf203, C2CD4C, C3, C5AR1, C6orf118, C6orf132, C7orf57, CA8, CABLES1, CACNA1A, CACNA1C, CACNA1E, CACNA1G, CACNA1H, CACNA1I, CACNA2D1, CACNA2D2, CACNA2D3, CACNA2D4, CACNB4, CACNG8, CACTIN, CADM1, CALM1, CALML3, CALML5, CALN1, CAMK1D, CAMTA1, CAPN12, CAPN2, CAPN5, CAPN9, CARD11, CASKIN1, CASP8, CASQ2, CASZ1, CATSPER1, CBFA2T3, CBLB, CBLN1, CBLN4, CBR3, CBX4, CCAR1, CCDC138, CCDC160, CCDC170, CCDC179, CCDC197, CCDC200, CCDC3, CCDC51, CCDC54, CCDC57, CCDC69, CCDC74A, CCDC85C, CCDC88C, CCHCR1, CCN3, CCND1, CCNJL, CCNO, CCR6, CCT6B, CCZ1B, CD200R1L, CD300LB, CD40, CD5L, CDC42EP1, CDC42EP4, CDC7, CDH10, CDH11, CDH12, CDH18, CDH23, CDH4, CDH6, CDH8, CDHR2, CDKN2B, CDX2, CDYL, CECR2, CELA3B, CELF2, CELF4, CELSR1, CENPF, CEP112, CEP19, CEP44, CEP63, CEP68, CERS4, CFAP161, CFAP36, CFAP46, CFAP61, CFAP77, CFAP99, CHD5, CHLSN, CHMP4B, CHMP6, CHRNA4, CHRNA6, CHRNA7, CHST1, CHSY1, CHTF8, CIAO3, CIDEA, CIDEC, CIMIP1, CITED1, CITED2, CLCN4, CLDN14, CLEC14A, CLEC7A, CLIC4, CLN3, CLN8, CLRN3, CLTC, CLYBL, CMIP, CMKLR1, CNGA3, CNIH1, CNOT6, CNTLN, CNTN4, CNTN6, CNTNAP2, CNTNAP3B, COL18A1, COL20A1, COL21A1, COL23A1, COL27A1, COL4A1, COL4A2, COL5A1, COL6A1, COP1, COPRS, COPS8, COQ7, CORO1C, COX5A, CPA6, CPLX2, CPN2, CPNE4, CPNE5, CPXM1, CPZ, CRACD, CRACR2A, CRB2, CRISP1, CRISPLD1, CRISPLD2, CRMP1, CROCC, CRTC2, CRX, CRYBG1, CRYGN, CRYZL1, CSF3R, CSGALNACT1, CSMD1, CSMD2, CSMD3, CSPG4, CST7, CTAG2, CTDSP2, CTDSPL2, CTH, CTNNA2, CTNNB1, CTPS1, CTRB1, CTRB2, CTSV, CTSW, CTTNBP2NL, CUL4A, CUX2, CXADR, CYB5B, CYP26B1, CYP4F8, CYSLTR1, CYTH3, CYTH4, DAB1, DAB2, DAB2IP, DAOA, DAPK3, DAPL1, DBNDD2, DBR1, DCTD, DDI1, DDIT4, DDX31, DENND3, DEPDC1B, DES, DEUP1, DGKH, DHRS3, DIAPH2, DICER1, DIO3, DIP2C, DIPK1B, DIPK2A, DISP3, DLGAP4, DLK1, DLX2, DMRT3, DMRTA1, DMRTB1, DNAH12, DNAH3, DNAH9, DNAJB6, DNAJC14, DNMT1, DOC2A, DOCK5, DOK5, DOK7, DPEP1, DPF3, DPP10, DPP6, DPRX, DRC3, DRD5, DROSHA, DSE, DSG3, DSPP, DTNB, DUOXA2, DUSP21, DUSP22, DYNC1I1, DYNC2I1, DYSF, E2F5, EBF2, EBF3, ECHDC3, ECI2, EDN2, EED, EFCAB11, EFCAB6, EFCC1, EFHB, EFHD2, EFNA2, EFNA3, EFNA5, EFR3A, EGFL7, EGLN2, EGR2, EGR4, EIF2S2, EIF3M, ELAC2, ELAPOR2, ELAVL1, ELL, ELN, ELOVL6, ELP4, ELP6, EMILIN2, EML3, EMP2, EN1, ENGASE, ENOX2, ENPP2, ENPP5, EOMES, EP400, EPAS1, EPB41L3, EPB41L5, EPG5, EPHA3, EPHA4, EPHA7, EPHB4, EPHX3, EPPK1, EPS8L1, EPS8L3, EPSTI1, ERCC4, ERICH1, ERICH3, ETS2, EVC, EVL, EXOC2, EXOC5, EXOC6B, EXPH5, EYA1, EYS, EZH2, F11R, F13A1, F2RL1, F7, FA2H, FABP12, FABP6, FAM107B, FAM13C, FAM153A, FAM167A, FAM178B, FAM181B, FAM184B, FAM20C, FAM220A, FAM234A, FAM32A, FAM53A, FAM53B, FANK1, FAR2, FAT1, FBF1, FBP1, FBXL2, FBXO31, FBXO33, FBXO45, FBXW10, FCGR1A, FCN2, FCSK, FER1L5, FGF12, FGF21, FGF8, FGF9, FGFR2, FGFR3, FIGN, FKBP6, FLRT2, FMN1, FMNL2, FNBP1, FNDC1, FNTB, FOXA1, FOXC1, FOXE1, FOXK1, FOXK2, FOXL1, FOXN2, FOXP1, FOXP4, FOXQ1, FPR3, FRG1, FRMD4A, FRMD8, FRZB, FSCN2, FSD2, FSIP1, FSTL5, FUCA1, FURIN, FUT8, FXR1, FXYD1, FZD8, GAB2, GABRA5, GADD45A, GADD45B, GADL1, GALNT13, GALNT15, GALNT17, GALNT7, GALNT9, GALR1, GARIN2, GARIN6, GARRE1, GAS7, GATA3, GATAD2A, GATB, GBA3, GBE1, GCFC2, GDAP1L1, GDF7, GDPD3, GDPD5, GEMIN2, GET4, GFOD1, GFPT2, GFRA2, GHRHR, GINS2, GIPC3, GIT2, GJA1, GJA10, GJB6, GJC1, GK, GK5, GLDC, GLI2, GLIS1, GLRX3, GLS, GLT6D1, GMPR, GNA11, GNA15, GNAI2, GNAL, GNAS, GNG2, GNG7, GOLGA7B, GOLM1, GPR132, GPR139, GPR148, GPR149, GPR153, GPR158, GPR31, GPR32, GPR63, GPRC5B, GPX4, GREB1, GRHPR, GRIA1, GRIK3, GRIK4, GRIN2A, GRIP2, GRIPAP1, GRM2, GRM4, GRXCR1, GSAP, GSE1, GSG1L, GTF2A1, GTF2H5, GTF2I, GTF2IRD1, GUCA1B, GYPC, GZMH, H1-10, H2BW2, H3C11, HAND2, HAPLN1, HCN1, HCN4, HDAC4, HDGFL1, HECW2, HELZ2, HEMK2, HES1, HGFAC, HIC1, HIPK2, HIVEP3, HK2, HMX1, HNRNPA2B1, HNRNPUL1, HOMEZ, HOPX, HOXA6, HOXD10, HPCAL1, HPSE2, HRAS, HRH1, HRH2, HS3ST5, HS6ST1, HSBP1L1, HSF2, HSPA8, HSPB8, HTRA1, ICAM1, ID1, ID2, ID4, IDH2, IDO2, IER5L, IFT43, IGFBP7, IGHMBP2, IGLL5, IGSF21, IHO1, IL10RA, IL12RB1, IL15RA, IL1B, IL1RAPL1, IL20RA, IL27RA, IL36A, IL4I1, ILRUN, IMMP2L, INAVA, INF2, INHBB, INPP4B, INPP5A, INSIG1, INTU, IPO5, IRF2, IRF8, IRX1, IRX2, IRX3, IRX4, IRX5, ISL1, ITCH, ITGA1, ITGB1BP1, ITGB2, ITGB5, IVD, JADE1, JAG2, JAGN1, JAKMIP3, JHY, JMY, JPH3, KANK3, KANSL1, KARS1, KAT5, KATNAL1, KAZN, KCNA5, KCNA6, KCNAB1, KCNAB2, KCNC3, KCND1, KCNE4, KCNF1, KCNG1, KCNG2, KCNG4, KCNH3, KCNIP4, KCNJ12, KCNJ2, KCNJ8, KCNK10, KCNK2, KCNK9, KCNN1, KCNQ1, KCNT1, KCNT2, KCNV1, KDM4C, KDM8, KEAP1, KHDRBS2, KHDRBS3, KIAA0232, KIAA0825, KIAA0930, KIF11, KIF19, KIF1A, KIF21A, KIF26A, KIF26B, KIF4B, KIF6, KIRREL3, KISS1R, KIZ, KLF11, KLF15, KLF17, KLF2, KLF4, KLF6, KLF9, KLHDC1, KLHDC7B, KLHL15, KLHL27, KLHL29, KLHL38, KLHL42, KNCN, KNDC1, KPNA2, KPNA7, KRABD3, KRR1, KRTAP19-6, KRTAP5-5, LAIR2, LAMP5, LARGE1, LARP4B, LAT2, LATS2, LCN10, LCORL, LDB1, LDHD, LDLR, LFNG, LGALSL, LGMN, LGR6, LGSN, LHCGR, LHFPL6, LHFPL7, LHPP, LHX5, LIMS2, LINGO2, LITAF, LMF1, LMO3, LOC389831, LOXHD1, LOXL2, LPCAT1, LPL, LRATD2, LRFN5, LRIG1, LRMDA, LRP1, LRP4, LRRC30, LRRC3C, LRRC4B, LRRC4C, LRRC7, LRRK1, LRRTM3, LRRTM4, LRTM1, LTBP4, LTC4S, LTO1, LUZP4, LY6K, LY86, LYG1, LYL1, LYN, LYPLAL1, LYZL1, MAB21L4, MACF1, MAF, MAFA, MAFB, MAGEA1, MAGEA4, MAGEB10, MAGEB18, MAGEB5, MAGEC2, MAGEL2, MAGI1, MAIP1, MAN1A2, MANF, MAP2, MAP2K1, MAP3K10, MAP3K7CL, MAPK1, MAPK1IP1L, MAPKAP1, MARCHF11, MARCHF3, MARCKS, MARCKSL1, MARK3, MARK4, MASP1, MAST1, MATK, MAX, MBNL2, MBOAT1, MBP, MC5R, MCF2L, MCFD2, MCRS1, MCTS2, MCUR1, MDGA2, MECOM, MED13, MEDAG, MEF2C, MEGF6, MEI1, MEOX1, MEOX2, METAP2, METRNL, METTL15, METTL16, METTL2B, MEX3B, MFN2, MGAT5B, MGMT, MICAL3, MINDY2, MIS18BP1, MIXL1, MKI67, MKLN1, MLEC, MLLT1, MLPH, MLXIPL, MLYCD, MMAA, MMP14, MN1, MOK, MOSMO, MPG, MPP2, MPP3, MPPED1, MRM1, MROH5, MRPL16, MRPL23, MRPL46, MRPS17, MRPS23, MRPS26, MRPS30, MSANTD1, MSRA, MSTO1, MSX1, MSX2, MT1M, MTCL1, MTERF1, MTHFD2, MTMR1, MTMR14, MTRR, MTSS2, MTUS1, MTUS2, MTX2, MUC12, MXD4, MXRA5, MYCN, MYH10, MYH13, MYH14, MYH3, MYH9, MYL10, MYLK, MYO18B, MYO1H, MYO3A, MYO5B, MYO9B, MYOM2, MYRIP, MYT1, MYT1L, NAGPA, NALF1, NCAM1, NCK2, NCKAP5, NCOR2, NDEL1, NDST1, NDUFA12, NECTIN1, NEK2, NEK6, NELL1, NETO1, NETO2, NEURL1, NFAM1, NFASC, NFATC1, NFATC3, NFE2L1, NFIX, NGFR, NHEJ1, NHSL3, NID1, NIPA1, NKAIN1, NKAIN3, NKD1, NKD2, NKX2-3, NKX3-1, NKX6-2, NLGN1, NLRC5, NLRP5, NLRP8, NME5, NMT1, NOAZFP, NOD2, NOL4, NOL4L, NOL8, NOS2, NOVA1, NOX3, NPEPPS, NPHP4, NPR1, NPR2, NPY1R, NR0B1, NR2E1, NR2F2, NR5A1, NRARP, NRG1, NRG2, NRG3, NRXN3, NSD1, NSD3, NSG2, NTM, NTNG2, NUDT14, NUDT5, NUFIP2, NUMB, NUP153, NUP210, NUP85, NXN, NXPE2, OAZ2, OCA2, ODC1, OGDHL, OLFM2, OLIG3, ONECUT1, OOEP, OPLAH, OR10H5, OR10J1, OR11H4, OR1G1, OR1M1, OR2L5, OR2S2, OR4C16, OR52E2, ORAI1, OSBPL3, OSBPL5, OSBPL9, OSR2, OTC, OTOA, OTOGL, OTOP1, OTOS, OTUD7A, OTX1, OXNAD1, OXR1, PABPC3, PABPC4L, PABPN1, PACSIN3, PADI1, PAK4, PAPOLA, PAPPA2, PARD3B, PARP12, PARVB, PATE3, PAX2, PBX3, PCDH10, PCDH11X, PCDH15, PCDH17, PCDH18, PCDH7, PCDH9, PCDHA10, PCDHB16, PCLO, PCNT, PCSK2, PDCD1LG2, PDCD5, PDE10A, PDE1A, PDE1B, PDE1C, PDE3A, PDE6B, PDE8A, PDE9A, PDGFA, PDPN, PDX1, PDZD2, PDZRN4, PEAK3, PEBP4, PEF1, PELI2, PFKM, PGA3, PGGHG, PGR, PGS1, PHACTR3, PHF21B, PHF3, PHIP, PHKB, PI16, PICK1, PIEZO1, PIEZO2, PIF1, PIK3R1, PIN1, PIP, PIP4K2A, PISD, PITPNM3, PITRM1, PITX2, PKD1L2, PKD2L2, PKIA, PKN1, PKNOX2, PLA2G2E, PLA2G4A, PLAT, PLAUR, PLB1, PLCB1, PLCH1, PLD4, PLEKHB2, PLEKHD1, PLET1, PLG, PLPP6, PLPP7, PLSCR2, PLXNA4, PLXNC1, PLXND1, PNKD, PNOC, PNPT1, POLR2A, POLR3E, POM121L12, POPDC3, POR, POTEB, POTED, POTEH, POU3F2, POU3F3, POU3F4, PPARGC1A, PPIB, PPP1R12B, PPP1R2B, PPP1R2C, PPP1R9A, PPP5C, PPT1, PRDM12, PRDM16, PRDM6, PRDM9, PRELID2, PRELID3A, PREX1, PRG4, PRICKLE3, PRIM2, PRKAG2, PRKAG3, PRKAR2B, PRKCG, PRKCQ, PRKCZ, PRKN, PRKX, PRMT2, PRMT5, PROP1, PRPF18, PRPSAP2, PRR20D, PRR22, PRR30, PRR32, PRR35, PRSS22, PRSS37, PRSS48, PRSS55, PRUNE2, PSD3, PSD4, PSG3, PSMA1, PSMB2, PTBP3, PTCH1, PTCHD1, PTDSS1, PTGS2, PTH1R, PTH2R, PTK2, PTP4A3, PTPN1, PTPN20, PTPN6, PTPRD, PTPRQ, PTPRS, PTPRU, PTRH1, PTTG1IP, PTX3, PUM1, PUS10, PXDN, PYCR2, QDPR, QKI, QRFP, RAB10, RAB17, RAB20, RAB34, RAB38, RAB3C, RAB3GAP2, RAB40B, RAB4A, RABGGTB, RAD51, RAG2, RAP1GAP, RAPGEF2, RARRES1, RASA3, RASD2, RASSF1, RASSF2, RBBP6, RBFOX1, RBFOX2, RBFOX3, RBL2, RBM38, RBMX, RBX1, RCC1, RDH14, REG3G, RELN, REV1, REX1BD, RFPL3, RFX6, RFX7, RGL3, RGPD1, RGPD4, RGS12, RGS3, RGS6, RGS7, RGS7BP, RGS9, RHOF, RHOH, RHPN2, RIF1, RILPL2, RIMBP2, RIMS1, RIMS3, RIMS4, RIN2, RNASE1, RNASE4, RNF138, RNF212, RNF217, RNF223, RNF24, ROBO1, ROGDI, RPA4, RPGRIP1, RPH3A, RPH3AL, RPL32, RPRML, RPS20, RPS26, RPS4X, RPS6KA2, RSPH9, RTF1, RTL5, RTN4RL1, RUBCN, RUNX2, RXRA, RYR2, S100PBP, SACS, SALL3, SAR1B, SARDH, SASH1, SATB2, SBNO2, SCAF8, SCAI, SCARA5, SCARB1, SCFD2, SCGB1A1, SCIMP, SCIN, SCMH1, SCN3A, SCRN2, SDK2, SDS, SEC14L5, SEC24D, SEL1L, SEL1L3, SELENOO, SEMA3A, SEMA3E, SENP6, SEPTIN10, SEPTIN14, SEPTIN8, SERINC5, SERPINA3, SERPINB2, SERPINH1, SESN2, SETD3, SETX, SFN, SFRP2, SFSWAP, SFT2D2, SGCZ, SGPP1, SGSM1, SH2B2, SH3BP5L, SH3D19, SH3PXD2A, SH3PXD2B, SH3RF1, SH3TC2, SH3YL1, SHANK2, SHANK3, SHC2, SHC3, SHH, SHISA3, SHISA6, SHISA9, SIAH3, SIK1, SINHCAF, SIX2, SIX6, SLA, SLAMF1, SLAMF6, SLBP, SLC13A5, SLC14A2, SLC15A1, SLC15A4, SLC17A1, SLC17A8, SLC19A1, SLC1A6, SLC1A7, SLC22A1, SLC22A11, SLC24A2, SLC24A4, SLC25A46, SLC26A6, SLC30A3, SLC35E2B, SLC35F4, SLC35H1, SLC36A1, SLC38A1, SLC38A7, SLC38A8, SLC45A1, SLC5A10, SLC66A1, SLC6A1, SLC6A11, SLC6A12, SLC6A18, SLC6A6, SLC6A7, SLC7A13, SLC7A9, SLCO1A2, SLCO4C1, SLIT2, SLITRK1, SLX9, SMARCA4, SMARCAD1, SMARCD3, SMIM10, SMIM12, SMIM15, SMIM21, SMIM32, SMOC2, SMTNL2, SMYD1, SMYD3, SMYD4, SNED1, SNRPF, SNX16, SNX29, SNX31, SOCS3, SOCS6, SOD1, SORCS1, SORCS2, SORD, SOS2, SOST, SOWAHC, SOWAHD, SOX1, SOX11, SOX2, SOX21, SOX4, SOX9, SP7, SPACA3, SPAG17, SPANXN4, SPATA18, SPATA31A3, SPATA31A5, SPDL1, SPDYE6, SPEG, SPEN, SPHKAP, SPMAP2, SPMIP5, SPPL2C, SPRED2, SPRY2, SPSB1, SPTBN4, SRC, SREBF1, SRGAP1, SRGAP3, SRP19, SRPK2, SSBP2, SSTR1, SSTR5, SSX3, ST3GAL1, ST3GAL4, ST3GAL5, ST8SIA6, STAB1, STAC, STARD13, STEEP1, STH, STIM1, STING1, STK10, STK24, STK32A, STK32C, STMN2, STMND1, STOX2, STRADB, STS, STX16, SUGCT, SULF1, SULF2, SULT2A1, SULT4A1, SUMO3, SUN5, SUZ12, SV2B, SYCE1L, SYCP1, SYN2, SYN3, SYNE1, SYNE2, SYT1, SZRD1, TAC1, TACC2, TACR3, TAF1, TAF4, TAF8, TAFA1, TAGAP, TALDO1, TANC1, TARP, TAS1R2, TBC1D16, TBC1D2, TBC1D22A, TBC1D24, TBC1D3H, TBC1D9, TBCD, TBKBP1, TBL1X, TBR1, TBX18, TBX21, TBX3, TBXAS1, TCAF1, TCEA2, TCERG1L, TCF15, TCF4, TCIRG1, TDRD1, TDRD3, TENM2, TERF1, TEX15, TEX261, TFAP2A, TFCP2L1, TFEB, TFPI, TG, TGFB1I1, TGFBI, TGFBR2, TGFBR3L, THAP4, THBD, THBS2, THBS4, THEM6, THSD4, THSD7B, THY1, TIAM1, TIGAR, TIMM17A, TJP1, TK2, TLE3, TLE6, TM2D3, TM4SF4, TM6SF1, TMC1, TMC7, TMEM114, TMEM132B, TMEM132D, TMEM179, TMEM18, TMEM184A, TMEM190, TMEM233, TMEM238L, TMEM252, TMEM38B, TMEM39B, TMEM50B, TMEM81, TMOD1, TMPRSS5, TMSB4Y, TNFAIP3, TNFRSF11A, TNFRSF13B, TNFRSF19, TNFRSF1B, TNNT2, TNS1, TNS3, TOP3B, TOP6BL, TOX, TOX2, TP53AIP1, TP73, TPCN2, TPK1, TPM2, TPO, TPST1, TPST2, TRAF1, TRAPPC9, TRARG1, TRIM2, TRIM28, TRIM29, TRIM49B, TRIM50, TRIM56, TRIM69, TRIM8, TRIML1, TRIO, TRIOBP, TRMU, TRPA1, TRPM5, TRPS1, TSLIG3A, TSN, TSPAN16, TSPAN32, TSPY2, TTC24, TTC34, TTC36, TTC39B, TTC7B, TTLL2, TUBA1C, TVP23B, TWIST2, TXNDC9, TYRO3, TYRP1, UACA, UBAC1, UBASH3B, UBE2D2, UBE2O, UBE3A, UBE3B, UBE3C, UBQLN2, UBQLN4, UBR4, UBTD1, UBXN2B, UBXN8, UCP1, UIMC1, ULK2, UMAD1, UMOD, UNC13C, UNC13D, UNC45B, UNC5A, UNC5D, UNCX, UQCRH, URI1, USP12, USP32, USP4, USP47, USP6NL, USP7, UTRN, UTS2R, VAC14, VAV2, VCX3A, VCX3B, VGLL2, VGLL3, VN1R4, VPS13C, VPS26A, VPS37B, VRK2, VSIG2, VSTM2L, VWA3A, VWC2L, WASF2, WBP2NL, WDFY2, WDR11, WDR13, WDR45B, WDR5, WFDC1, WNT7B, WSCD1, WT1, XRCC3, XYLT1, YEATS2, YES1, YIPF6, ZBTB16, ZBTB20, ZBTB7A, ZBTB9, ZCCHC12, ZDHHC11, ZDHHC19, ZFAT, ZFHX4, ZFP36, ZFP36L1, ZFP57, ZFP64, ZFX, ZIC3, ZMIZ1, ZMYM2, ZMYM5, ZMYND11, ZMYND8, ZNF107, ZNF12, ZNF133, ZNF184, ZNF275, ZNF281, ZNF287, ZNF354C, ZNF366, ZNF385B, ZNF423, ZNF469, ZNF486, ZNF487, ZNF492, ZNF507, ZNF516, ZNF532, ZNF536, ZNF541, ZNF565, ZNF596, ZNF600, ZNF608, ZNF618, ZNF624, ZNF695, ZNF703, ZNF707, ZNF716, ZNF724, ZNF728, ZNF735, ZNF737, ZNF74, ZNF770, ZNF793, ZNF814, ZNF853, ZNF875, ZNHIT1, ZNHIT6, ZNRF4, ZRANB3, ZXDB
Column: 13148_2022_1289_MOESM2_ESM.xlsx-Table_S2-Unnamed_15

Paper: PMC9126248 (part 2 of 2)
